Paper: PMC6191480
Gene lists read by software from the paper's tables and supplementary files (Rummagene). Names were converted to human gene symbols, whatever the organism studied; row order is not kept.

Column: Table_1.XLSX-Sheet1-Unnamed_1
Caption: Two groups recently performed a comprehensive genetic analysis of ANKL with next-generation sequencing technology (**Supplementary Table**)  Click here for additional data file
Genes (45): ADAMTS12, ARID2, ASXL3, BCOR, BRAF, BRCA2, COL4A4, CREBBP, DDB1, DDX3X, EP300, FAS, GAMT, HACE1, INPP5D, JAK2, KITLG, KMT2D, KRAS, MAP3K13, MAPK10, MGA, MSH6, MYC, NCOR2, NFKB1, NRAS, PGF, PIK3CB, PRDM9, PTPN11, PTPN2, PTPN23, PTPN4, PTPRK, SETD2, SOCS1, SOCS3, SRPX, STAT3, STAT5A, STAT5B, STAT6, TET2, TP53
